Gene lists read by software from the paper's tables and supplementary files (Rummagene). Names were converted to human gene symbols, whatever the organism studied; row order is not kept.

Genes (164): CLEC2D SSH2 CD53 FRMD8 RAB11FIP2 GBP2 DUSP5 ARHGDIB NUP107 STK17B SACS MDFIC SUSD3 NEB KDM4C HBS1L EGR2 SAMD4A PGM1 DHX16 ATXN7L1 IGSF9B DIP2C PDE3B ALOX5 GPR107 SMG6 ADD3 TOM1L2 CAPZB PIGV KIAA0040 REEP3 UGP2 CSNK1G3 PCSK5 LYST SZRD1 YARS1 ARL4C IL2RA KLF6 SEC31B CELF2 ST3GAL1 GAB2 PIK3CD ETV6 USP24 PTPRO MAN1C1 PCED1B ST3GAL5 ETS1 TRMO PDE4DIP CD5 DDX23 WASL TNFSF8 DNAJC12 SETBP1 MAPKAPK3 AMBRA1 RASSF5 SPTLC1 FMOD UGCG BICDL1 PCGF5 RAB11FIP1 CRADD PSMA1 GCNT1 CDKL4 TRIM14 B3GNT6 HDAC4 KLF9 BABAM2 ANK3 PDCD4 CREM GNAQ LRRC8C STAT1 SH2B3 FCHSD2 FGD3 STN1 DENND5A EED ARHGAP15 DNAJC6 SMAP2 ERCC6L2 VAMP4 SKI SELENOH UBAC2 CHRM3 CARS1 PPP2R2B IKZF1 CDH23 FNBP1 VAV3 NAA35 DPP4 SEMA4D POC1B OSBPL3 STX16 PIP4K2A FGFR1OP2 KDM2B FERRY3 CFLAR IDI1 PPP1R18 WASHC3 NSD3 USP12 SPTY2D1 CUBN RABGAP1L TPCN1 GNG7 RBM17 TRAF1 RTKN2 GGACT SMARCA2 OSTF1 TM9SF3 PDE4B PTPRC FRMD4A ARID5B TMEM123 MACF1 STIP1 CEMIP2 BACH2 DENND10 CASP4 CASP12 SFMBT2 CDC14A CD274 HECW2 CA6 FAM107B DOCK8 PTP4A2 TBC1D10A S100A11 MICAL2 CD6 IL10RA TNFSF13B TBC1D4 ATP6V1G3 MLLT3
Column: pone.0086790.s002.docx-0-Equally_detected_genes_1
Caption: **Table S1**  The list of candidate genes detected by STAT5A and/or STAT5B, equally, dominantly and specifically. (DOCX)  Click here for additional data file

Genes (158): IL32 LIPC SUSD6 TAF4B BCL2 CES4A PBX4 MYO5A SELPLG YWHAQ CCNP ZNF101 CYP2F1 TRABD2A RFT1 SMCHD1 IFI16 RPS6KA5 N4BP1 BCL2A1 KLF7 LPP ZBTB18 ABCC1 LCP1 KLF12 PTPN1 AEN CAMK1D TNRC6B GLG1 DIDO1 IFITM1 IL2RB ZC3H4 RAD51B WDFY2 SAMD3 LPGAT1 YLPM1 PRMT7 TK2 RNF157 BIRC3 CYSLTR2 ZBP1 CRAMP1 RPA1 TOX ZPLD1 GLRX5 TNRC6C CLEC16A SIGLEC8 SAE1 PREX1 RCBTB2 MIB1 COPZ2 GNG2 MSI2 SWT1 CMTM3 CCDC88C HEXD APBB1IP RUNX1 PRKCA RNF144A RALGDS MAP2K1 SUSD1 TMSB10 DENND3 CRTC3 SPTLC2 TMF1 ICOS TRAT1 CD69 WWOX ZNF267 METTL9 PATL2 BCL6 MKNK2 RBMS1 NPC1 PCYT1A PTGER2 MUC4 ZNF831 NDRG1 PARP11 ARK2N RNF125 LTA4H MEGF11 XYLT1 RAB7A CBS PRKCH HHLA2 RGS6 LPIN2 ARNT CEACAM1 TMEM50B EPS15L1 CISH RNF111 AGFG1 TTC39C ZNF217 KDM3A MEOX1 LIAT1 PPP2R5C LRIG1 ANK1 C17orf75 CRYL1 IFNGR2 HEMK1 RAB11A MCOLN3 ARHGAP5 HIF1A ZNF768 GTSF1L DNAH6 STAT4 RORA SAMHD1 SLCO3A1 ERN1 SLFN12L NIN HELB CYLD SKAP1 USP15 SACK1E IL4R ITGA6 EIF1 ACTN4 TRAF3IP3 VPS35L TBC1D5 SNUPN DSTYK TRIM69 MB21D2 SYNE2 RYR2 KAT2B FLT3LG
Column: pone.0086790.s002.docx-0-ARHGAP25
Caption: **Table S1**  The list of candidate genes detected by STAT5A and/or STAT5B, equally, dominantly and specifically. (DOCX)  Click here for additional data file

Genes (144): SPEF2 PTPN2 ANTXR2 KLF7 HJV PIK3R5 SLC26A11 IDH3B CD47 XRCC5 DPH5 MCC STIM2 FAM117A PER1 WIPF1 AXIN2 TNIP3 LMAN1 GBP1 CD247 SGK1 B3GNT2 GARRE1 AIM2 ARHGAP10 TRIO APOL6 TGFBR2 TNFAIP8 TNFRSF1B CDC42SE2 CYTH1 RAC2 NFE2L2 TP53BP2 CASS4 RBMS1 TARBP1 ZNRF3 DTHD1 CYTIP STK10 ACTL9 MGAT4A MND1 S100Z VMP1 MSH3 RAP1A ENTHD1 RNF213 RNF145 IL18RAP PGAP1 MPRIP DNM3 ERAP2 GTF2H5 UBE2K TXK TMSB4X MYOM1 LAMA3 MALT1 TMEM156 PPP3CA CCND3 RHOH LRRC8B LEF1 NBPF1 TGFA NOL10 SLC22A5 PMF1 G3BP2 LNPEP DNM2 FRYL ADAM19 KCTD16 TGIF2 LPAR3 CDKAL1 IMMT PPP1R21 GNA15 KCMF1 ZFYVE28 YES1 CNOT6L ATG5 TBCA ASH1L RSBN1 GZMK RYR1 CD55 MTCL3 COMMD7 KIAA0319L LCP2 SV2C CD226 DOCK10 MBP MMD MBNL1 LMO4 PITPNC1 CD48 NDFIP1 OPHN1 CASP8 EEIG2 RIPOR2 VPS13D ENPEP STK4 MYL12B SOCS3 DLGAP1 AFAP1 PRDM1 NFATC2 TOMM34 GREM2 LDLRAD4 SMCHD1 UBE2E2 IRF4 RCAN3 GPRIN3 FBXW7 LY9 SLC9C2 SNRK IKZF3 MTX3 TNFRSF9 UBTD2 TPM4 NCOA3
Column: pone.0086790.s002.docx-0-RBM47
Caption: **Table S1**  The list of candidate genes detected by STAT5A and/or STAT5B, equally, dominantly and specifically. (DOCX)  Click here for additional data file

Genes (133): LY86 NDRG3 CBLB ARSJ HIVEP1 PIM1 LTB SLC4A5 THEMIS XPNPEP2 ANKRD44 PARD3B PTPRK TLR6 HIVEP2 COL25A1 ITK AVL9 COLQ ELMO1 SH2D4A SSH2 FKBP5 DNAH6 SLC37A1 TREML2 GSTK1 SUMO4 CDK6 ST6GAL1 PRG4 NCALD NFKBIZ SNX10 VOPP1 MAP3K5 PLCL1 PLPP1 CEP85L MYBL1 MTSS1 GARIN3 XIRP1 SLC37A3 NHSL1 AGO2 NFKB1 UTRN SPIDR UPP1 PAG1 HDAC9 MYH9 NSMCE2 DNAJC18 HSPA1A AP3M2 ADTRP RBKS PRKAR2B CITED4 ANKRD46 ST3GAL5 SNX9 TNFAIP8 SAMSN1 ESR1 MCC IL7R GIMAP5 FOXP1 OXNAD1 TPD52 EXOC2 ACOXL ATP6V1H FNDC3B MAD1L1 TMEM243 TNIK FHIT CLNK LAPTM4B UST GNPDA1 HAVCR1 TIAM1 UBA3 DGKD GIMAP7 SNTB1 HORMAD2 IRF4 NABP1 ISM1 AUTS2 FILIP1 MFHAS1 TRAK2 SLC26A4 TAGAP CD180 NEDD9 PTPN4 SUV39H1 FRMD4B NCK2 TNFSF10 INPP4B GRAP2 C6orf89 ARHGEF3 ELF4 IL22RA2 CSGALNACT1 TIAM2 ZSCAN23 LRRC61 AFF1 RNF19A SOS1 NEMP2 ZC3HAV1 LETM2 MYC GBP5 YIPF4 TG HRH2 MYOM2 ZNF250 ATXN1 ATXN7
Column: pone.0086790.s002.docx-0-PNRC1
Caption: **Table S1**  The list of candidate genes detected by STAT5A and/or STAT5B, equally, dominantly and specifically. (DOCX)  Click here for additional data file

Paper: PMC3907443
